Paper: PMC7347139
Source: Rummagene, which extracts columns of genes from supplementary tables. Genes are given as human symbols even where the study used another organism, and not in the table's order.

Column: pone.0235604.s002.docx-0-Gene
Caption: PCR Master Mix (Applied Biosystems) using a Light cycler 480 Real-Time PCR System (Roche). (**S1 Table**)  Primer pairs were designed using 3 reference genes and those presenting a single peak of dissociation and an efficacy were retained.(DOCX)  Click here for additional data file
Genes (10): ACTB, C3, IL2, SOD2, PTPRC, PPARGC1A, CD163, TFAM, SOD1, GAPDH
